Gene lists read by software from the paper's tables and supplementary files (Rummagene). Names were converted to human gene symbols, whatever the organism studied; row order is not kept.

Genes (277): SERPINA1 PISD SNURF PBXIP1 GLRX2 COX6B1 SPOCK2 THYN1 MAST3 TMEM268 SERPINI1 PAK5 NSG2 FBXO34 IGFBP3 TSPYL4 APOO NDUFA10 NEDD4L TBCC CLCN6 SYNJ1 GSPT2 MPHOSPH8 KALRN TAOK2 PMM1 SLC25A12 TMEM97 ZSCAN18 CNIH3 IQSEC1 ABR ERC2 TMX4 MBTPS1 PEX11B DPP6 LAMP5 DIRAS2 SPINT2 PGAP4 GPD1L RETREG3 TOMM70 AGT HSPA12A TMSB10 DCTN3 SHROOM2 PTGES3L-AARSD1 BASP1 SNTA1 ENSA PNMA2 SH3GL2 PI4KA DDX1 FXYD6 PLEKHB2 TCEA2 PYGM REEP1 RTN1 APOD POLB DDX24 CLTA ADAM28 PRKCB DDR1 MADD MAP2K1 DYNC1H1 PTPRT ERP29 MRPS2 NHP2 IZUMO4 RLIM COA3 PLPP1 ANKMY2 BAG6 MRPS30 NREP OAZ2 ZNF365 COL9A2 ANAPC5 PLXNB1 HARS1 SUPT6H PPP3CB CLCC1 FBXL2 AK5 CYP26B1 SPG7 TUBG1 NGRN KIF3C NDUFS2 TUBGCP2 COX4I1 PRPF8 ADD1 FAHD2A LOC728392 KAT5 GHITM NFE2L2 MLLT11 RGS4 COPS6 CNTNAP2 NAGK ELAVL4 COPS3 EPB41L3 ATP2A2 SMYD2 HECTD3 PCBP2 GABBR2 VSNL1 ELOVL1 RIOK3 SOD1 SNRNP25 DYNC1I1 CAPN2 USP33 MRPL15 ATP1A1 NDUFC2-KCTD14 TBC1D30 ATP6V1H GRIA1 CDH18 NDUFS8 ZMAT4 TUBA1B DYNLL1 PSMB7 LHX2 ARHGAP32 GUK1 MPP1 TTC3 BEX1 PCMT1 CHGB MID1IP1 GRM1 LRRC8B TRIM37 SKAP2 ISCU S1PR1 SNU13 RETREG2 AAK1 RTN4 PPIA PSMD13 SEC16A NOTCH2 MTCH1 RABGAP1 RGS7 SF3A2 ATP5PO WBP2 YWHAB UROS IMMT NEFM DCLK1 PHACTR4 ARPP21 NFE2L1 DSTN CLCN4 PSMC5 RUFY3 GLRB MEF2C REEP5 PEG3 RNFT2 CADPS2 TXNL4A SLC25A4 RPL36 YLPM1 SEH1L MAPK10 RRAGA SNN ACAT2 TRMT112 GOT2 DGUOK NOMO1 LPCAT1 MAP2K4 OPTN CAMK2B HLF TTYH1 BSN RNF208 CHL1 TERF2IP GLOD4 MAPK1 MOAP1 RALYL NDUFS3 GRAMD2B TBPL1 SF1 RNF41 MEGF9 FLOT1 MAGED1 TXNL1 BCAN SLC20A1 NME1 COMMD9 AHNAK2 NELL2 TSPAN13 MDH1 AREL1 MAP7D1 IDH3G PDHA1 CAMKK2 TNS1 CSRP1 RBFOX2 PIN1 PITRM1 OPN3 RIMS3 CRYM PEBP1 PIK3CB COX5A WASF2 RIT2 SNCA GPATCH8 VDAC3 PSMA7 DOCK3 GUCY1B1 R3HDM1 PSMD1 OSBPL1A PLK2 VPS35 TUBB2A PIP4K2C NPTN ATG101 NAP1L3 LSM14A DNM3 C12orf43 PPP1R7 STAT4 ATP6V1E1 CLTB
Column: Table2.XLSX-regressors_PD_cortex-Unnamed_5
Caption: and the list of probesets for which PSEA achieved suitable expression models (Tables S1, **S2**)  Click here for additional data file

Genes (6): NSF SV2B GABARAPL1 ATP6V1A CHN1 DCLK1
Column: fnins-08-00441.nxml--Gene_symbol
Caption: independent LMD PD study. Furthermore, 4 out of 8 DE genes were validated in **2**  Validation of PSEA determined DE in neurons in substantia nigra in PD by comparision with three independent LMD studiesCHN1NSFSV2BGABARAPL1DCLK1ATP6V1A

Genes (118): VSNL1 NELL2 ANKMY2 RGS7 CDH18 PGAP4 MLLT11 RTN4 GLOD4 CHL1 SNTA1 NREP SF1 CNTNAP2 RRAGA EPB41L3 NOTCH2 COX5A ARPP21 TMX4 RNF41 CAMK2B TERF2IP RTN1 AAK1 ENSA OPN3 ATP2A2 SEH1L ZNF365 TCEA2 DSTN TOMM70 TMSB10 FBXO34 PNMA2 KIF3C DNM3 CRYM TUBG1 RUFY3 VDAC3 REEP5 PTPRT SOD1 NME1 THYN1 MDH1 SPINT2 LPCAT1 TBCC DOCK3 SHROOM2 TSPAN13 DIRAS2 DCLK1 NPTN PPP1R7 NDUFS3 GABBR2 GUCY1B1 RGS4 SMYD2 HLF PSMB7 SEC16A MAP2K4 FBXL2 NDUFS2 MAP2K1 PHACTR4 DYNC1I1 SERPINI1 REEP1 IMMT RBFOX2 PSMD1 LRRC8B CHGB PEX11B APOO MEF2C NEDD4L PEG3 DCTN3 ADAM28 TUBB2A NAGK SUPT6H BEX1 NSG2 MOAP1 WASF2 RIOK3 TNS1 SYNJ1 CAPN2 RIT2 TUBA1B COX4I1 SNCA DGUOK IDH3G PISD MRPL15 TRIM37 PCMT1 PLEKHB2 MRPS30 PAK5 RALYL HSPA12A ATP6V1E1 MAPK10 GHITM NAP1L3 PPP3CB PRKCB
Column: Table4.XLSX-PSEA_PD_cortex-Unnamed_1
Caption: genes in neurons, 5 in astrocytes, 11 in oligodendrocytes, and 11 in microglia (Table **S4**)  Click here for additional data file

Genes (345): RAB6C AQP4 ATP6AP1 MARCKSL1 ARHGEF26 GBA2 PLLP CLTC ARL4C MGST1 MAP7D1 SNAP91 SLC25A14 SLC45A3 ELMOD1 SCAMP5 OPALIN RHOBTB3 ECHDC1 CLU NDRG4 ALDOA PCSK2 OAZ1 ACTL6B NT5DC1 ADARB1 PON2 AP2M1 CALM2 MFSD6 CCNE2 C4B RTF2 GPI ITSN1 MAGEE1 CAMSAP1 PIGT GPR176 LAPTM4A LRP10 IL17RB EZR PDK3 PGAM1 UFSP2 BCL2L2 PNMA8B TBC1D19 HMOX2 ASPA ERMP1 ATP6V1G2 PLEKHB2 LRRC8B OPTN ADCY1 ALDH6A1 S100A11 FNTB KIF3C CAB39 ATP2A2 RBFOX1 SOX9 UQCRC1 ARPP19 UBA3 ADGRA3 NELL2 NGEF NPC2 CCDC91 HLCS SLC35B4 AGPAT3 DUSP22 RARS1 AKT3 ATXN10 FAM181B KIF3B ARHGEF11 SPON1 MMGT1 GSK3B UBE2E3 RDX FHOD3 SERINC1 EGFR MPC2 TPPP3 KLC1 AGGF1 ABHD12 EXOC1 SMARCA4 NSD2 LDB3 RAB6A GAL3ST1 CAND1 TRIM32 GATD3 NXPE3 FA2H DBNDD2 SLC17A7 PDE8A TMEM64 YWHAQ FSCN1 ITPR1 PTPN3 KCNS2 DOC2A MPRIP S1PR5 CIAPIN1 UBFD1 ARMCX2 ACKR3 RANGAP1 GJB6 CPNE4 TUBA1C VAMP7 LITAF NDFIP1 LAYN LDB2 TNFAIP1 GALNT17 PBXIP1 C1orf216 FBXO7 FAM131A AMPH GPR37 POLR3A SLC25A13 DTNA DDR1 INF2 TP53INP2 SYT4 CCND2 DNAJC5 GATM CS MYO1D PCMT1 SYNGR3 AAK1 NRCAM HPRT1 QTMAN EML1 PSEN1 FNTA MRPL35 ACOT7 GPHN BRAF P4HTM KCNA2 SOX2 SRPRA NHSL1 ADSS2 UBE2Z ANO4 TM7SF3 PDLIM5 PAQR8 RANBP9 GRSF1 VMP1 EFS TFCP2 MAGT1 RAB35 ELAPOR2 RIN2 NKX2-2 ACSL3 ZC3H15 TAB3 RUSF1 H2AJ BTG1 ABTB1 SRD5A3 LANCL1 PLPP3 IGSF21 DYNC1LI1 GFM1 RAB9B GRAMD2B PTGDS KLHDC3 SH3GL2 MED6 KCNJ3 GNAI1 FIBIN TMEM121B XPO7 RABGGTB STMN2 PLS3 TF RAB22A PLCL2 PNMA8A PSMC2 ABLIM2 ID4 PLTP STON2 PINK1 EIF5A2 SLC30A9 ADAM23 MAPRE3 DDX1 JAM3 SMC1A VDAC1 ELOVL1 SPG7 IL6ST FAM3C ZC3H14 TMX4 ADCYAP1R1 PAK1 MOB4 TUBA1B RNH1 RAP1GDS1 ABCA2 LGALS3BP GSN SLC27A4 BACE1 VMA12 NRBP2 TIMM17A PRR18 CUL5 RNF187 HHIP SH3BGRL2 LDLRAD4 PPIF AGPAT4 KIFBP NFIA G3BP2 EPS15 SV2B FAM124A ARCN1 PITPNA VPS26B CHRM1 SRGAP1 SLC25A4 INPP5F WDR41 LYNX1 PPP2R2B SNRK ZDHHC9 MAPRE2 PLCB4 STX1B MAP3K7 CAMKK1 ASPNAT PACSIN1 TMEM98 AP3M2 ARHGEF9 CCNC LPAR1 NF1 AP2A2 CD99L2 PGAP4 EPB41L3 PAX6 SERINC3 GALNT15 CREB1 HSPB8 CD81 STAM CMTM5 RYR2 YAP1 GUCY1B1 SPOCK3 TBC1D9 SCN2B LAMP1 NECAP1 ADO GNA13 FBXW2 PTPN5 VDAC2 DYNC1I2 FOLH1 TBCD ANAPC5 RAB31 SLC6A17 INSIG2 DCLK1 UBE2K ZBED3 RNFT2 RAB11FIP4 ATP6V1H TGFB2 RTN3 LIFR NTRK2 TRIM59 SLC16A9 CFL2 CNP MAGED1 PKM ENPP2 PEX11B PRUNE2 VPS18 MOBP MAP2K4
Column: Table1.XLSX-regressors_HD_cortex-Unnamed_5
Caption: 2009 and the list of probesets for which PSEA achieved suitable expression models (Tables **S1**)  Click here for additional data file

Genes (10): MDH1 BEX1 ATP6V1E1 NDN MOAP1 SCG5 LARGE1 RGS7 THYN1 TSPYL1
Column: Table6.XLSX-PSEA_PD_putamen-Unnamed_1
Caption: the substantia nigra (Table S5) and 11 genes in neurons in the putamen (Table **S6**)  Click here for additional data file

Genes (8): CHN1 SV2B NSF LRRC49 ATP6V1A DCLK1 GABARAPL1 INPP5F
Column: Table5.XLSX-PSEA_PD_Substantia_nigra-Unnamed_1
Caption: for the differential expression of 8 genes in neurons in the substantia nigra (Table **S5**)  Click here for additional data file

Genes (25): ADCYAP1R1 PAX6 CCDC91 NSD2 SLC45A3 ADAM23 FNTA RAB9B INF2 STON2 ID4 KCNA2 RAP1GDS1 GALNT17 LYNX1 STX1B TRIM59 SCAMP5 SLC16A9 LANCL1 SV2B VPS18 DCLK1 GPR176 LIFR
Column: Table3.XLSX-PSEA_HD_cortex-Unnamed_1
Caption: expressed in neurons, 6 in astrocytes, and 8 in oligodendrocytes (0 in microglia) (Table **S3**)  Click here for additional data file

Paper: PMC4288238
